Source: Rummagene, which extracts columns of genes from supplementary tables. Genes are given as human symbols even where the study used another organism, and not in the table's order.

Genes (74): FZD6, SSTR5, WIF1, METTL6, IGFALS, MSRB1, FRS2, IFNG, YWHAZ, BAALC, NME4, ITIH2, RHOT2, NUBP2, ODF1, IL23A, CS, RDH16, STAT2, CSE1L, RPL30, MTDH, UBE2I, GLI1, RNF19A, SUOX, GATA3, NHERF2, AZIN1, LRP12, DCSTAMP, LEMD3, SDC2, NME3, CLDN10, IL2RA, CDK4, CNPY2, TBK1, PKD1, CPSF6, MYL6, CPQ, PRIM1, MRPS34, CYP27B1, UQCRB, CTDSP2, NCALD, DNAJC3, APOF, GDF11, MDM2, COX6C, DDIT3, CDK2, EAF1, TAC3, LYZ, DNAJC14, ANKRD46, STAT6, RPS26, SNCAIP, ATP6V1C1, CCNE2, DGKA, NPW, ECI1, COXFA4L2, KLF10, CCT2, JPT2, DCT
Column: Data_Sheet_1.doc-0-Gene_Name
Caption: 86 genes within those regions according to the University of California, Santa Cruz database (**Supplementary Table 1**)  Click here for additional data file

Paper: PMC8116706
